Source: Rummagene, which extracts columns of genes from supplementary tables. Genes are given as human symbols even where the study used another organism, and not in the table's order.

Genes (46): ADORA3 TNFAIP1 EPN2 FLCN COL11A1 CDC20B PRDM5 VCAM1 IL7R ACTBL2 DUS1L GCGR FOXK2 SELPLG STAB2 HTR1A SIRT7 CDH18 ITGB1 WDFY4 ENDOV CCDC40 CHI3L2 HGS RPL23A LCE1C NEK8 NPLOC4 NIPBL NCOR1 GAA FBXO30 ZGRF1 BLTP1 PRLR KSR1 SYNPO2 TOM1L2 SPEF2 ZFR TMEM119 TXLNB BAIAP2 MTMR12 ZBTB35 SLC25A10
Column: pone.0153864.s002.docx-0-Gene
Caption: 5 contained 15 variants, of which the grandfather carried three in the heterozygous state (**S1 Table**)  Exome variants in the regions of interest based on linkage analysis results.(DOCX)  Click here for additional data file

Genes (56): GCFC2 ANO3 CELSR3 SLC6A4 TOPAZ1 NIPBL ZP3 CNTNAP2 CDH12 B4GALT6 CUL9 DTX2 ANKRD12 ETV7 MUC15 SETBP1 MLIP DCDC2 FLCN ZKSCAN7 CEP15 POTEC RETREG1 ATP2C2 KIAA0319 MRPL19 TNFRSF13B SLC6A20 NCOR1 ULK4 CACNA1C FLNB CACNA2D3 SLITRK6 GLP2R PNPLA1 ATXN7 STYXL1 ROBO1 C3orf18 KLHL40 LGALS9 TCF7L1 CDH18 SMCR8 SLC5A12 MEP1B NEK8 DEMA1 NPAS2 SUSD5 ANO5 HERC2 MYO10 SLC6A5 MAP1B
Column: pone.0153864.s004.docx-0-Gene
Caption: See **S3 Table**  Family A LOD scores from single-marker analysis for all tested variants.(DOCX)  Click here for additional data file

Genes (12): CNTNAP1 FOXP1 ROBO1 ELP4 ATP13A4 BCL11A GALT PAX6 SETX KIAA0319 DCDC2 FOXP2
Column: pone.0153864.s003.docx-0-Gene_Region
Caption: # 606702 gene, was seen in all exomes except the grandmother in Family A. **S2 Table**  Segregating exome variants in previously identified CAS genes or regions of interest in Family A.(DOCX)  Click here for additional data file

Genes (15): TRERF1 DNAH8 NSUN5 GCM1 RSPH9 CUL7 C6orf141 PGC PKHD1 PRPH2 TREM2 ADGRF5 TJAP1 CUL9 UBR2
Column: pone.0153864.s003.docx-0-Gene_in_Region

Paper: PMC4847873
